Gene lists read by software from the paper's tables and supplementary files (Rummagene). Names were converted to human gene symbols, whatever the organism studied; row order is not kept.

Genes (13): CCL19, CCL3, CCL7, CDCP1, FGF19, HGF, IL10RB, IL6, PLAU, S100A12, TNFRSF9, TNFSF10, TNFSF11
Column: ijms-26-07746.nxml-Table_1-Cytokine

Genes (13): ADA, CCL11, CCL2, CCL20, CCL25, CD5, COL18A1, CSF1, DNER, MMP10, SULT1A1, TGFA, TNFSF12
Column: ijms-26-07746.nxml-Table_1-Cytokine_1

Genes (12): CCL28, CCL4, CD6, CX3CL1, CXCL11, IL12B, IL17C, IL7, LTA, NGF, OSM, TNF
Column: ijms-26-07746.nxml-Table_1-Cytokine_2

Genes (76): ADA, ARTN, AXIN1, CCL11, CCL13, CCL19, CCL2, CCL20, CCL23, CCL25, CCL28, CCL3, CCL4, CCL7, CCL8, CD244, CD274, CD40, CD5, CD6, CD8A, CDCP1, CSF1, CST5, CX3CL1, CXCL1, CXCL10, CXCL11, CXCL5, CXCL6, CXCL8, CXCL9, DNER, FGF19, GDNF, HGF, IFNG, IL10, IL10RB, IL12B, IL13, IL17A, IL17C, IL18, IL2, IL20RA, IL2RB, IL33, IL4, IL5, IL6, IL7, KITLG, LIF, LIFR, LTA, MMP10, NGF, NRTN, NTF3, OSM, S100A12, SIRT2, SLAMF1, STAMBP, SULT1A1, TGFA, TNF, TNFRSF11B, TNFRSF9, TNFSF10, TNFSF11, TNFSF12, TNFSF14, TSLP, VEGFA
Column: ijms-26-07746.nxml-Table_2-CCGF

Paper: PMC12387115
